Paper: PMC5582827
Source: Rummagene, which extracts columns of genes from supplementary tables. Genes are given as human symbols even where the study used another organism, and not in the table's order.

Column: 10.1074_M117.792754_jbc.M117.792754-1.xlsx-A2058-Symbol
Caption: Supplemental Data
Genes (554): DHX36, LIMA1, PALM2AKAP2, UBR4, ANK2, AFF4, KANSL1, HMGXB4, AKAP12, NUP93, RIN1, CPSF6, PDE3A, TOPBP1, CNOT12, ZSWIM8, DYNC1LI1, SORBS3, FOXM1, RBM15, BCL2L12, TJAP1, RALBP1, SPECC1, REEP4, CAMKK1, RANBP10, SIPA1L2, MATR3, NCOR1, SHKBP1, TUBA1B, HNRNPH1, ATF7IP, SVIL, SNX12, SPEN, HIVEP2, GTF3C1, PPP1CC, MPLKIP, KMT2D, VIM, GEMIN5, CCDC86, PPP1CA, MAP7, GOSR2, IRS2, GTF2F1, MYO1E, PARP4, HSF1, EHMT2, MAP3K1, ZFP2, CCT2, TRAPPC10, SEC16A, STK10, NUSAP1, HYLS1, ADD1, PANK4, RICTOR, ZFC3H1, BCR, ENC1, PABIR2, PRR14, GOLGA4, BCLAF1, PRR12, SLC26A2, OFD1, LARP1B, ZC3HC1, SPATS2, RBBP6, BAD, PIKFYVE, KIF1B, ZNF24, EIF4EBP1, WDR47, EED, NDUFB9, DENND2B, NDRG2, EHBP1L1, PPP1R12A, FOXO1, AUP1, MED14, NUP35, GGT7, FTSJ3, RERE, OSBPL11, ORC2, COIL, ZHX1, CUX1, BCAR3, TRAPPC8, UBR1, PPFIBP1, TRIM25, DRC5, DBNL, GAS2L3, MLH1, MCRIP2, MAP4K4, CD2AP, C2CD3, ACIN1, STK11IP, CBL, STX12, AXIN1, YAP1, RAPH1, MTMR6, SNW1, EIF4B, PRKACA, SETD2, NUMA1, FAF1, DSP, TOP2A, ILK, CENPL, EML3, DZIP1, PFKFB2, TAF7, YBX3, NHS, GSN, SMARCAD1, DBN1, MORC2, RPL18A, WWTR1, PDS5B, PPP1R8, MORC3, SRRT, TPR, KIF1C, MYBL2, E2F3, TUT4, MYL12A, MIS18BP1, ANKRD17, RAB11FIP1, DNAJC2, RSF1, MKI67, MAPKAPK3, PNN, SEPTIN9, PLCG1, ITPRID2, NHSL3, MAP7D2, AFDN, RANBP2, RALGAPA1, GOLGA3, GGA1, ARHGAP45, SLX9, SACS, TPX2, SEC24B, FAM114A1, TMEM63A, CHAMP1, SLBP, ICE1, TSC2, KATNB1, NFIA, RANBP3, USP15, WDR75, KHDRBS1, PPP1R18, LIN9, NCBP1, GAB1, MAP2K2, CAP1, FXR1, FAM13A, HSP90AA1, TP53BP1, RACGAP1, MTSS2, CBR3, CBX8, PARVA, MPRIP, ARHGEF11, BAZ2B, ARHGAP35, CTDP1, BAIAP2L2, THRAP3, CDC5L, LMO7, JADE1, USP6NL, RAB3IL1, RPS6KB2, OSBPL5, SRSF11, RANBP9, GLCCI1, INTS11, NAA38, VIPAS39, MAGEC1, ANP32A, HSPB1, MEPCE, FOXO3, UCK2, CCNY, TASOR, SENP7, NUP88, TIAM1, ROBO1, IARS1, PLEKHA5, RUNX1, SH3PXD2A, PLEC, CHKB, PPP1CB, STIM2, ZNF318, PKN1, KIF13B, SPECC1L, HIVEP1, TCF12, WDR44, SP100, MYBBP1A, WDR62, RAPGEF6, MAP1A, NBN, MASTL, CRTC2, ENAH, ATL2, PRKCD, ZNF428, NCBP3, LSM1, BMP2K, KIF23, TSC22D4, HIPK1, MAP1B, NDRG1, ALS2, MBOAT7, PUS7, PKN2, AREL1, PHRF1, URI1, SLC20A1, TP53BP2, PLCL2, PHLDA2, GTF3C2, CHD8, FLNC, CHAF1B, LEMD2, PRKD1, PRKD3, PPIG, OXSR1, PDAP1, MYO18A, ATAD2, KRTCAP2, SIPA1L1, CXorf38, MAPKAPK2, GBP1, EZH2, GRIP1, SQSTM1, ANKLE2, RBM14, SLC20A2, EMSY, MTUS1, RBM12B, CUL4B, ZBTB7A, REPIN1, RSL1D1, NCKAP5L, CNKSR2, PRKD2, CHCHD3, BABAM1, ATXN2L, TRIP12, EIF5B, DNM1L, SLC9A1, BIN1, STXBP5, ZZEF1, TGFB1I1, KIF21A, FIP1L1, DARS2, MIDEAS, PPP1R3D, DENND2A, YTHDC1, CDK1, AKT1S1, DMD, PAK2, ACOT1, SRRM2, BAIAP2L1, NSD2, GSK3A, EIF4G2, STX7, SETX, MICALL2, ITPR2, PSMG1, PAICS, ABI1, JPT1, SHROOM3, TUBB, IKBKG, IL6ST, TRIM47, RREB1, CMTM8, ACTR8, ANKHD1, USP34, MARCKSL1, KANSL3, AFAP1L1, ZMYND8, TPCN1, OCLN, NES, CDK2, GAS7, GAB2, SACK1H, PFKP, PEA15, BRCA1, RAP1GAP2, HELZ, GTF2I, CCDC82, TRPM7, MARCKS, NDRG3, RPS6, CNOT2, TRIM11, CCDC6, CRACD, KIF4A, CDK14, IWS1, PSMC4, CIC, TDP1, MAP7D1, VGLL4, FBXO46, RPS6KA1, DPF2, PPHLN1, ZNF687, UBXN4, SRRM1, DACT3, TBC1D4, MAST2, NIPBL, GOT2, LARP7, MACF1, PHACTR2, STAT1, PLPBP, MIER1, SMARCE1, ATN1, SP2, CAAP1, PRC1, FRS2, GRAMD1B, HDGFL2, SCAF11, NF1, TMCC1, SRSF8, ANKRD34A, CEP152, BRIP1, MSANTD3, DLGAP4, PPP1R35, DOCK7, PRRC2C, MYH10, NAP1L1, SUPT5H, EIF3F, RNF157, KHSRP, GIT2, MARK2, PPP2CA, SF3B1, HOXC4, U2SURP, SKA3, MFF, DOT1L, MSH6, CD2BP2, CUTC, NFKB1, SIPA1L3, FOXK2, ZC3H14, TAX1BP1, ANLN, MACROH2A1, ANKRD11, TNS3, LMNA, CC2D1A, NHERF1, MAST3, TCOF1, PHKB, BCL9, LMNB1, PHACTR4, ZNF629, CEP170, NIFK, TANC2, ORC6, PTPN3, EIF4G1, OIP5, PEX14, SCYL1, CTNND1, RNF169, MAP4K5, PABIR1, SPRY2, PALB2, BAG6, RPRD2, NET1, TRIM33, EEF1G, RAF1, WNK1, CAMK2B, SZT2, TRA2A, PALLD, LARP1, INTS1, ADAM9, UBAP2, SRSF1, BTBD9, BICD2, RBMX2, SIK2, SEMA4B, R3HCC1, BRD2, SSH1, SIK3, REPS1, SLCO4A1, AHNAK, KIDINS220, GFPT2, CLASP1, DGKD, MTOR, SPART, TERF2, INCENP, ZBED4, PKN3, HAUS6, STMN1, MTA1, MICAL1, MCMBP, MDC1, EPB41L1, MRGBP, PANK2, PRPF40A, NECAP2, FAM161A, WTAP, NONO, MARK3, CDK13, MCC, MAPKAPK5, GFPT1, DENND4A, FCHSD2, FARP2, FLNA, BRD1, RIF1, FAM114A2, FRMD4A, SGTA, CRK

Column: 10.1074_M117.792754_jbc.M117.792754-1.xlsx-A2058-Name
Caption: Supplemental Data
Genes (457): FRS2, LSM1, SPECC1L, GOT2, SENP3, UTP23, ARHGAP45, PDS5B, FXR1, AFF4, SIPA1L1, NUP93, NHS, FOXM1, EPB41L1, TAF7, SLX9, FAF1, NCKAP5L, SF3B1, WTAP, MIS18BP1, NCOR1, NSUN5, PDAP1, TMEM63A, SRSF11, GFPT2, PPP1R3D, TPX2, INTS11, PHACTR4, KIF13B, PXN, PANK4, BRIP1, HAUS6, ANKHD1, ITPR2, SRRM2, CC2D1A, TRAPPC10, UBR1, GTF2F1, MRGBP, NECAP2, PHKB, NDRG1, RBMX2, RACGAP1, PRR14, CNOT2, PKN1, ATN1, PPHLN1, USP15, MAP4K5, BRCA1, RNF213, PFKFB2, EHBP1L1, RANBP9, ANP32A, RNF157, ATL2, FOXO1, USP34, GRAMD1B, HIVEP3, ILK, MAP4K4, ANKLE2, TAX1BP1, CCDC86, EEF1G, ZNF24, CCNY, OSR1, KRTCAP2, HIPK1, ATF7IP, BAG6, ZHX1, CDK14, RREB1, CCDC6, NONO, ZZEF1, CMTM8, KIF1B, MAPKAPK2, NES, SQSTM1, LIMCH1, PPP1R12A, BABAM1, DSP, AUP1, DZIP1, EHMT2, KIF1C, GAS2L3, TMCC1, ANK2, HMGXB4, NAP1L1, PAK2, PAICS, NDRG2, CDC5L, SIK2, PALM2AKAP2, FLNA, ATXN2L, ANKRD34A, DLGAP4, MSH6, PARVA, HSF1, E2F3, TRA2A, RUNX1, TRIM33, UBXN4, SLC20A1, FIP1L1, PKN3, GTF3C2, SRGAP2, SLBP, BRD1, MORC3, TSC2, PSMG1, TRIP12, LIN9, FAM114A1, BAIAP2L2, SIPA1L3, CRTC2, MORC2, MDC1, ATAD2, CDK2, MCC, RPS6KB2, PHACTR2, PNN, LARP1B, IARS1, OFD1, WDR62, HOXC4, GSN, MAP2K2, COIL, RBM15, GGT7, DBN1, YJU2B, MGA, HIVEP2, BTBD9, MARK2, NUSAP1, ZNF428, STAT1, CTNND1, GRIP1, MAP1B, KATNB1, GTF2I, BAIAP2L1, ANKRD17, TRIM25, WDR44, BCAR3, MICAL1, EML3, ORC2, MACROH2A1, DOT1L, GLCCI1, LRPPRC, SP100, PLCL2, GIT2, DENND2B, GEMIN5, FTSJ3, MYO18A, NIFK, SPECC1, KHSRP, GOLGA3, GOSR2, MFF, GOLGA4, SNX12, ICE1, PRRC2C, MIDEAS, UBR4, RANBP3, AFDN, NUP35, CXorf38, HP1BP3, ZC3HC1, PABIR1, IRS2, CPSF6, REPIN1, MLH1, SLX4, HSP90AA1, PLPBP, SLCO4A1, PRKCD, NDUFB9, TRIM11, SMARCAD1, RSF1, TOP2A, ALS2, ANLN, STX12, STMN1, SENP7, SPATS2, OSBPL11, NCBP3, REPS1, PPP1CA, MAP1A, FLNC, NF1, TBC1D4, NIPBL, MCMBP, NSD2, NFIA, SACK1H, CTDP1, HYLS1, SLC20A2, CTDSPL2, CHKB, PRPF40A, KIF4A, PLCG1, CEP152, CCT2, NCBP1, ZFC3H1, PEX14, SLC26A2, FAM13A, SORBS3, MEPCE, LMO7, GAS2L1, OIP5, ADD1, PRR12, MAST2, ACOT1, SEC16A, BAZ2B, RNF169, RALGAPA1, MAPKAPK3, ARHGAP35, CBX8, SUPT5H, GAS7, STXBP5, MTA1, CUL4B, ZBED4, AHNAK, SP2, TCOF1, SRRT, SCYL1, TRAPPC9, TUT4, PKD2, MBOAT7, CBR3, STK10, PRUNE2, CUTC, PPP1R8, PDE3A, ANKRD11, CAMKK1, JADE1, CD2BP2, SZT2, MYO1E, PFKP, R3HCC1, ITPRID2, RBM12B, HIVEP1, VGLL4, DENND2A, FOXK2, IKBKG, SEMA4B, CD2AP, MAP7, ARHGEF11, IWS1, KHDRBS1, UBAP2, DHX36, MAP3K1, PARP4, MARCKS, KIF23, SVIL, PPP1CB, LEMD2, TDP1, CNOT12, TOPBP1, CUX1, DRC5, DNAJC2, ADAM9, CHORDC1, DARS2, MYH10, UCK2, PIKFYVE, CAP1, FARP2, GGA1, ZMYND8, PKN2, EED, PPP2CA, DBNL, ZFP2, NUP88, YAP1, CRYBG3, PLEKHA5, C12orf43, DOCK7, NELFA, SLC9A1, DYNC1LI1, PEA15, TCF12, USP6NL, PKD1, SPEN, TRIM47, RSL1D1, RERE, ZC3H14, SACS, DMD, INCENP, TRAPPC8, SCAF11, MAPKAPK5, RAPH1, EIF3F, STX7, PKM, RBM14, NSUN2, SIK3, PTPN3, MAP7D1, MTUS1, OSBPL5, NAA38, WNK1, PRC1, PPIG, SGTA, GSK3A, ENC1, FOXO3, TPCN1, NEDD4L, BCLAF1, FAM178B, SIPA1L2, NHERF1, YTHDC1, PSMC4, HELZ, SLC4A1AP, FCHSD2, BIN1, CLASP1, REEP4, EZH2, GPBP1, SHROOM3, MICALL2, TPR, CRACD, MCRIP2, ACTR8, FRMD4A, MACF1, ROBO1, AKAP12, CHCHD3, KIF21A, EMSY, STIM2, MSANTD3, VIM, INTS1, GIGYF2, RPRD2, CENPL, BMP2K, PPP1R18, CNKSR2, STK11IP, SMARCE1, NDRG3, DENND4A, PANK2, PHLDA2, AREL1, PPP1CC, SKA3, MTMR6, RALBP1, SHKBP1, MARK3, ORC6, TASOR, FAM114A2, WDR47, LARP7, NHSL3, WDR75, SPART, TJAP1, ZNF318, GBP1, MAST3, TANC2, BRD2, SRSF1, MASTL
